Paper: PMC12903648
Source: Rummagene, which extracts columns of genes from supplementary tables. Genes are given as human symbols even where the study used another organism, and not in the table's order.

Column: 12967_2026_7821_MOESM1_ESM.xlsx-Sheet1-Lactylation-related_Genes
Genes (41): KAT5, FABP5, HBB, PLOD2, SIRT1, NUP50, EFNA3, ESCO2, SLC16A4, CREBBP, HDAC8, EHMT2, SLC16A1, EP300, PKM, RFC4, VCAN, HDAC1, SLC16A7, DDX39A, TKT, STMN1, LDHB, PFKP, HDAC2, LDHA, HMGA1, MKI67, G6PD, CCNA2, H2AX, LDHC, SMARCA4, KIF2C, SIRT3, HDAC3, ARID3A, RACGAP1, SIRT6, SIRT2, KAT7

Column: 12967_2026_7821_MOESM1_ESM.xlsx-Sheet1-Genes_overlapping_with_eQTL
Genes (29): CCNA2, AARS2, KAT5, RFC4, HDAC1, FABP5, SMARCA4, PFKP, MKI67, PLOD2, SLC16A7, HDAC3, SIRT6, LDHB, VCAN, SIRT1, LDHC, TKT, EHMT2, SIRT2, NUP50, RACGAP1, SLC16A4, ARID3A, STMN1, EP300, SIRT3, LDHA, SLC16A1

Column: 12967_2026_7821_MOESM1_ESM.xlsx-Sheet1-Genes_overlapping_with_AD; 12967_2026_7821_MOESM1_ESM.xlsx-Sheet1-Genes_overlapping_with_PD; 12967_2026_7821_MOESM1_ESM.xlsx-Sheet1-Genes_overlapping_with_ALS; 12967_2026_7821_MOESM2_ESM.xlsx-1_Used_SNP_Data-Used_SNP_Data; 12967_2026_7821_MOESM2_ESM.xlsx-2_MR_result-MR_result; and 13 more
Genes (15): SLC16A4, SLC16A7, RFC4, LDHA, EP300, TKT, VCAN, STMN1, SIRT1, SIRT3, SLC16A1, SMARCA4, LDHC, PFKP, NUP50

Column: 12967_2026_7821_MOESM1_ESM.xlsx-Sheet1-Genes_overlapping_with_MS; 12967_2026_7821_MOESM5_ESM.xlsx-1_Used_SNP_Data-Used_SNP_Data; 12967_2026_7821_MOESM5_ESM.xlsx-2_MR_result-MR_result; 12967_2026_7821_MOESM5_ESM.xlsx-3_Heterogeneity-Q-Detection_of_heterogeneity_by_Q_statistics; 12967_2026_7821_MOESM5_ESM.xlsx-4_Egger_intercept-Detection_of_horizontal_pleiotropy_by_Egger_intercept; and 1 more
Genes (14): TKT, PLOD2, SMARCA4, PFKP, LDHC, EP300, RFC4, SLC16A4, STMN1, SIRT3, SLC16A7, NUP50, SIRT1, LDHA
